Paper: PMC3899891
Gene lists read by software from the paper's tables and supplementary files (Rummagene). Names were converted to human gene symbols, whatever the organism studied; row order is not kept.

Column: v1.xml-Table_2-GENE
Genes (13): ABCA1, COL8A1, CETP, VEGFA, TIMP3, CFI, CFH, KCTD10, LIPC, NFATC2, C2, C3, CFB

Column: v1.xml-Table_3-Unnamed_1; v1.xml-Table_5-Locus
Genes (11): VEGFA, LIPC, CETP, C3, CFI, C2, TIMP3, CFH, ABCA1, COL8A1, CFB
